Paper: PMC8449465
Gene lists read by software from the paper's tables and supplementary files (Rummagene). Names were converted to human gene symbols, whatever the organism studied; row order is not kept.

Column: 12935_2021_Article_2102.nxml--Genes
Caption: Gly-tRF on downstream genes, we used miRDB to predict several Gly-tRF target genes (Table. **2**)  The top 8 Gly-tRF target genes predicted by miRDBABHD17BNDFIP2KCNK10RNF103CXXC4OXTRWDR44OSER1
Genes (9): OSER1, KCNK10, RNF103, CXXC4, GAPDH, OXTR, WDR44, NDFIP2, ABHD17B

Column: 12935_2021_Article_2102.nxml--Gene
Caption: Gly-tRF on downstream genes, we used miRDB to predict several Gly-tRF target genes (Table. **2**)  The top 8 Gly-tRF target genes predicted by miRDBABHD17BNDFIP2KCNK10RNF103CXXC4OXTRWDR44OSER1
Genes (6): KCNK10, NDFIP2, RNF103, ABHD17B, OSER1, WDR44
